Source: Rummagene, which extracts columns of genes from supplementary tables. Genes are given as human symbols even where the study used another organism, and not in the table's order.

Genes (34): SLITRK2 IL18 LYPD6B IGFN1 GFRA1 VCX S1PR1 ANO4 KRTAP2-3 SOX8 HENMT1 CADM3 TRPC4 ADAMTSL1 RXRG SQOR DMKN IL1R1 COX7B2 HPN IGFBP5 BARX1 PPP4R3C NRXN1 GFRA2 VCX3A CA9 ABTB3 CYP2J2 PGAP4 ZNF32 MAGEA10 MARCHF4 CCBE1
Column: 41598_2024_Article_80125.nxml-Table_3-ID

Genes (32): MAGEA10 TRPC4 HPN PGAP4 BARX1 NRXN1 GFRA2 GFRA1 HENMT1 CADM3 ANO4 ABTB3 CCBE1 DMKN SQOR VCX PPP4R3C S1PR1 VCX3A COX7B2 SOX8 IGFBP5 ADAMTSL1 CYP2J2 IL18 SLITRK2 LYPD6B KRTAP2-3 CA9 IL1R1 RXRG IGFN1
Column: 41598_2024_Article_80125.nxml-Table_3-Gene_name

Genes (10): IL15 LYPD6B CA9 KDR CRLF1 SNAI2 TFF2 ENPP2 FN1 ITGA9
Column: 41598_2024_Article_80125.nxml-Table_5-ID

Genes (11): IL15 SNAI2 FN1 ENPP2 CA9 ITGA9 TFF2 KDR LYPD6B PAK6 CRLF1
Column: 41598_2024_Article_80125.nxml-Table_5-Gene_name

Genes (526): IL7R ZNF528 ALDOC TMEM178B NIBAN1 SESN3 C2orf72 DUSP9 CD163L1 ZNF32 IGFN1 PTPRD GDA ARAP2 CCN1 FAM133A ABLIM1 MB21D2 PLK2 SCN2A ANXA3 PPARGC1A PPP4R3C RETREG1 GRM8 RXRG GABRE CHGB PLCXD2 HSPA12A ARHGAP29 GAL3ST4 APLN DKK1 ARHGAP6 CTNNBIP1 RIPOR2 IL18R1 MAST4 TRIL C1QTNF6 OTULINL MSC PRR16 BARX1 TMEM47 APOE ADD2 GPR153 GFRA2 SORCS1 GJC2 ENPP4 CCN2 H2BC21 MAGEA10 FBXL7 KLF15 AREG EGR3 SPRY1 H2AC25 CPQ B3GALT2 C5orf63 S1PR1 TAC1 EPS8L2 COL17A1 CCBE1 COBL P2RX4 HAUS7 LURAP1L FHDC1 DHRS2 FLI1 PDE3A LCP1 MOK CDKN1A SPRY4 SLC1A1 OSR2 ADGRL2 CYB5R2 SLC8A1 GRIP1 FAM78B EGR1 DMKN MECOM MYEF2 NFATC2 FAIM2 SRGAP3 FAM167A DSC2 ZNF320 NAV3 SERPINE1 DACT1 SLC22A15 ME3 LYPD6 STYK1 VCX CEMIP SGMS2 HEY2 SOX9 SLC35F3 ANO1 MXI1 PIANP PXYLP1 RAB3A TMPRSS15 FOSL2 ZNF334 AQP3 TMEM156 PGAP4 HENMT1 DNMBP BEX4 HLX SEMA6B NHSL2 GLIPR1 HECW1 DAAM2 SERPINI1 CCDC180 STAC2 VIPR1 AIM2 A2M PTPRB HOXC12 PLEKHA6 TRABD2B TMEM154 HLA-DRB1 GJB1 SLC24A2 CREB5 TENM2 LAMA1 SPATA13 SCUBE3 KCNIP3 B3GAT1 BMP8A DNAH9 HSPB8 NEXN PRRX1 PCDHAC1 PEAR1 FOXD3 IL15 MARCHF4 CERS4 GAP43 AKR1C2 SQOR GLIPR2 CYP24A1 CDH10 CCDC149 CHMP4C CASP10 SP140 FZD7 NUAK2 ERBB3 SOWAHA KDR HBEGF BMP7 ITGB3 CHRM3 CKB SSX2 PGCKA1 FAM149A TRPV4 PIK3AP1 XKR5 ZNF469 SOX11 KIAA1671 PLEKHA2 CCDC80 LAMA5 MAB21L1 IDH2 NRCAM NRN1 ACAN TESC NMU ELL2 IRS1 ABAT TRABD2A TAMALIN ZNF860 IGFBP2 FLRT1 BMP4 BEND5 SEMA3F CATSPER2 DOK5 SPON2 CRIM1 SORBS1 RTL5 OASL SPP1 PCLO ARNT2 PTX3 GDNF PLSCR4 PPFIA4 RNF128 ABCB1 DTX4 LOXL4 RYR2 TM4SF18 MMP17 NPTX2 TRHDE OPRD1 TFAP2B TXNIP BHLHE41 TRPM8 KISS1 CT45A9 HTRA1 KCNH1 CCN3 OSCAR HPN PLAGL1 EML5 CA13 MAPK13 EYA1 MGP GPR15 CDC42EP5 MYO5C FRAS1 MAN1C1 ARPP21 NEBL SETBP1 FNDC10 COL13A1 SERPINA1 VCX3A C3AR1 PDGFB FN1 SORCS2 MYEOV SH3BGRL2 ATP10B FREM2 PBX1 LRP3 PCSK1 SOX8 BMAL2 PAPPA ADAMTSL1 CTSW PTPRZ1 PCDHA1 PAGE2 CRLF1 TMEM200A SLC1A4 IL1R1 STARD13 UGT2B7 AK4 GAS7 IL24 SPSB4 COL8A1 PRDM1 LRRC17 MYLK SHISA2 ALPK2 EN1 MXD1 PCDH20 SYT1 LUM CYP2J2 KIAA1755 PAQR5 BAMBI GJA3 LRAT TAFA2 PPP1R14C CA9 LHX8 MAP2 CHRDL1 POU2F2 ADGRF1 MGAT3 CAMK1 TSPAN5 PDGFC CPE SEMA3G AKR1C1 BEX2 TP53INP1 CLMN DOCK2 ELOVL7 GNG7 AFAP1L2 NRXN1 CHAC1 SSX2B LIN7A ESM1 GRK3 COL4A5 RAB3B TFPI ROS1 STBD1 SERPINA3 B3GALT5 PKNOX2 SAMD5 MYL9 RIMS3 HAPLN1 RARB SHISAL1 GLB1L2 KRT8 SERPINB7 IL18 SLITRK2 VEPH1 B3GNT7 EPHA7 AP1M2 BHLHE40 SLC29A4 IL31RA RAB7B GFRA1 PKP2 KCNMB4 TRPC4 CADM3 WWC1 PKIA MICAL2 COX7B2 DMRT2 CEACAM1 TEF BATF2 ABHD17C STAC TRPM3 BMP8B IFI44L RIPK4 VEGFC ANKRD1 MPP7 IGFBP3 RORB FLRT2 GSN TP53I11 ACTBL2 SPTB VGLL3 MERTK COL22A1 AMIGO2 KCNC3 FZD4 SECTM1 CACNA2D4 MAG S100A2 TFF2 CRYL1 CNTN3 POU3F2 LYPD3 EPHA4 EPAS1 HOXA13 ARFGEF3 CD274 SIRPB1 TBX2 MAP1B SNAI2 ART3 SCNN1A RNF175 SDC3 PARVG SLC2A10 CSF2 TENM1 GPR63 A4GALT VCX3B SULF1 EPHB3 AK5 CPED1 ABTB3 IL1B ZNF620 C19orf33 FSTL1 APOL1 DMBT1 IGSF10 SOD3 PDCD1LG2 RIMS2 PIEZO2 FOLH1 RHBDF1 EEF1A2 PPM1H TIE1 CARD11 GRIK2 CADPS2 FST S100A4 CXCL8 ANO4 ALS2CL COL19A1 COL1A1 IGFBP5 TRIB2 TOR4A ADAMTS16 CYP27C1 CFAP45 CCDC88B GAREM1 KRTAP2-3 TRPM2 BDNF TNFRSF1B EDNRB GCOM1 NANOS1 ENPP2 PRR4 CDYL2 SNAP25 PTPRH PROS1 OTOGL LYPD6B RTN1 NELL2 ZNF502 APOC1 FXYD3 ITGA9 ARL10 MLPH INSYN2B NAP1L2 MYORG MEOX2 OLFML2A SNED1 TLE6 ZC3H6 ALPP KRT81 FAT3 HMCN1 IGFBP7 FOXA1 CRMP1 GLDC TRIML2 RCN3 EGF TRIM22 GDF15 RAB39B LRRK2 DNAH11 NEGR1 H2AC6 TMX4 DIRAS1 TCF7 SLC24A3 OXCT2 EDIL3
Column: 41598_2024_80125_MOESM3_ESM.xlsx-All_DEGs-All_DEGs_FDR_0_01_and_Fold_Change_2

Genes (525): FAT3 GJA3 BMP8A FBXL7 MICAL2 EYA1 IGFN1 CCDC80 CRMP1 PXYLP1 LRRK2 FST TMX4 VIPR1 GRIK2 PTPRH ARL10 SLC22A15 KCNIP3 ZNF860 SCN2A NHSL2 CCN2 TRPV4 AFAP1L2 SETBP1 TMEM178B PTPRD MYO5C SOX9 BMAL2 TSPAN5 DOK5 DSC2 VCX3A EPAS1 CADPS2 OTULINL SESN3 HENMT1 SERPINA1 MXD1 SP140 IRS1 LAMA1 LURAP1L EPHA7 TAMALIN STAC H2AC25 MGAT3 STARD13 PIANP ALS2CL DMRT2 SLC24A2 C5orf63 AREG SPATA13 PLK2 FAM133A POU2F2 HAUS7 TESC ZNF469 BEX4 SRGAP3 BATF2 PEAR1 XKR5 LRP3 AK5 IGSF10 BHLHE40 POU3F2 TENM2 ELOVL7 CTSW LHX8 HSPA12A GSN ADD2 TNFRSF1B VEGFC APOE PTPRB SPSB4 C3AR1 PAK6 NAP1L2 GAREM1 ABHD17C TRPC4 PKP2 ERBB3 FN1 DIRAS1 KCNMB4 SCUBE3 CYP2J2 FHDC1 SCNN1A PAQR5 LAMA5 CYP27C1 AKR1C2 MAN1C1 GLIPR1 DNAH11 FAIM2 CRYL1 CPE TAC1 BAMBI ALPK2 PRR16 MB21D2 SLC8A1 TRPM3 HAPLN1 PDGFC B3GALT2 CD163L1 PDE3A CA13 SSX2B SLC35F3 CHRDL1 TRIM22 PPP4R3C EPHA4 EGF ARPP21 ABAT SOX11 IGFBP5 PIK3AP1 PPM1H LRAT SORCS1 CYP24A1 MAG HOXC12 GFRA2 KRTAP2-3 PPFIA4 TCF7 NEBL MECOM ARHGAP6 STBD1 ENPP2 KIAA1755 CHMP4C SHISA2 CATSPER2 MXI1 SERPINB7 HTRA1 FZD4 MYEOV GFRA1 MYL9 PAPPA ANKRD1 CDC42EP5 IL15 PLAGL1 KLF15 CARD11 DNMBP PGCKA1 H2BC21 ACTBL2 SPTB SULF1 RNF175 COL1A1 TRIB2 FXYD3 PKNOX2 TFF2 NIBAN1 EML5 MGP TENM1 CHGB HMCN1 DUSP9 BEX2 CPED1 CHRM3 KIAA1671 RXRG SDC3 CTNNBIP1 CCN1 HPN GRIP1 CERS4 TBX2 LCP1 RTL5 APOL1 EDIL3 GRM8 RAB7B VCX RORB RIPOR2 BMP4 FOXD3 KCNH1 SLC2A10 BARX1 GNG7 LIN7A IL24 NEGR1 ANXA3 BHLHE41 CREB5 LUM MERTK COL19A1 APLN SLC24A3 IGFBP7 PARVG S1PR1 ME3 PROS1 B3GALT5 SEMA6B FLRT2 CLMN RIPK4 UGT2B7 OPRD1 ZNF334 ZNF32 ARAP2 H2AC6 CACNA2D4 ARHGAP29 FAM167A EN1 SHISAL1 LYPD6 PCSK1 PTX3 ELL2 SIRPB1 DTX4 EEF1A2 SERPINA3 SLC1A4 HBEGF DKK1 ARFGEF3 GLDC SECTM1 TRIML2 ABCB1 ESM1 AIM2 GABRE IL18R1 SPRY1 EGR3 SGMS2 WWC1 CDH10 NPTX2 TRABD2B B3GAT1 GAS7 SLC29A4 COL8A1 FREM2 MAP1B FAM78B FAM149A CT45A9 SLITRK2 ITGB3 VCX3B TMEM156 PAGE2 IL18 IL7R FOSL2 LRRC17 IL1R1 CHAC1 AP1M2 TRPM2 OSR2 IGFBP3 BDNF EPS8L2 RIMS2 CA9 MOK BEND5 TP53INP1 GPR15 PLEKHA6 COL22A1 ZNF320 SYT1 C1QTNF6 NEXN GAL3ST4 MYLK MYEF2 CADM3 MAB21L1 SOD3 TRIL SOWAHA PCDH20 NANOS1 DNAH9 COL4A5 TXNIP GDA CNTN3 GJC2 FNDC10 DMKN RIMS3 ENPP4 SERPINE1 MAPK13 CAMK1 AKR1C1 GRK3 AQP3 IL1B ZNF620 KDR KISS1 GPR63 PRDM1 NRCAM OTOGL ALDOC MEOX2 PPARGC1A AMIGO2 SNED1 FOXA1 PKIA HECW1 KRT8 SOX8 DHRS2 CDKN1A NMU SSX2 TRABD2A MAST4 MYORG SERPINI1 DAAM2 INSYN2B S100A2 VEPH1 FSTL1 PCDHA1 MAP2 CPQ LOXL4 ADGRF1 STYK1 PIEZO2 GJB1 LYPD3 CKB TEF OXCT2 CCDC88B ADGRL2 GAP43 HSPB8 ZC3H6 ZNF502 NRN1 TIE1 CSF2 HLX HEY2 CYB5R2 CD274 SAMD5 LYPD6B HOXA13 FZD7 SORBS1 GCOM1 CFAP45 GPR153 RCN3 RHBDF1 SLC1A1 APOC1 NRXN1 NELL2 COL13A1 KCNC3 ART3 VGLL3 MAGEA10 OLFML2A RAB39B CRLF1 FRAS1 CCDC149 SEMA3F GDF15 ZNF528 KRT81 ABTB3 ADAMTSL1 ANO4 PDCD1LG2 PLCXD2 FOLH1 TLE6 PTPRZ1 PDGFB B3GNT7 S100A4 TMEM154 TP53I11 CDYL2 A4GALT RNF128 TMEM47 BMP7 RAB3A ADAMTS16 MMP17 SQOR PPP1R14C CXCL8 ANO1 GDNF RTN1 SPRY4 CEMIP A2M PBX1 SEMA3G GLB1L2 CEACAM1 CCDC180 SNAP25 ACAN NAV3 TAFA2 EGR1 EPHB3 TFPI FLRT1 NUAK2 GLIPR2 PCDHAC1 TFAP2B SPP1 ROS1 C19orf33 RARB MLPH STAC2 SPON2 COL17A1 CASP10 DACT1 PGAP4 FLI1 TOR4A EDNRB TM4SF18 DOCK2 ABLIM1 OSCAR TRPM8 MPP7 BMP8B C2orf72 NFATC2 ARNT2 RYR2 TMEM200A COBL TMPRSS15 MSC COX7B2 PCLO IFI44L P2RX4 SORCS2 HLA-DRB1 ATP10B RETREG1 CRIM1 IDH2 PRRX1 IGFBP2 ALPP SNAI2 AK4 OASL TRHDE SH3BGRL2 PRR4 ITGA9 IL31RA PLEKHA2 CCBE1 RAB3B PLSCR4 DMBT1
Column: 41598_2024_80125_MOESM3_ESM.xlsx-All_DEGs-Unnamed_1

Paper: PMC11574142
